Paper: PMC11907085
Gene lists read by software from the paper's tables and supplementary files (Rummagene). Names were converted to human gene symbols, whatever the organism studied; row order is not kept.

Column: jitc-13-3-s008.xlsx-Sup_Table_1-Supplemental_Table_2_Characterizing_gene_set_per_cell_type
Genes (53): CLEC10A, PECAM1, TBX21, VWF, CPA3, NCR1, C1QB, GZMA, JCHAIN, IL3RA, KRT5, EPCAM, CXCL8, GNLY, COL1A1, KLRK1, CD68, C1QC, CD19, CD163, PDCD1, TIGIT, COL1A2, IL7R, GZMB, ITGAX, CD8B, CD8A, SPARCL1, KRT17, MS4A1, CSF3R, KRT19, MZB1, IL32, IL1B, XBP1, STAT4, CD79A, LYZ, COL3A1, FOXP3, C1QA, TPSB2, CD3G, CD3E, TPSAB1, KIT, IL18, MMP9, RGS5, CD3D, CTLA4

Column: jitc-13-3-s008.xlsx-Sup_Table_3-Supplemental_Table_1_CosMx_gene_panel; jitc-13-3-s008.xlsx-Sup_Table_4-Supplemental_Table_3_Characterizing_genes_per_cluster; jitc-13-3-s008.xlsx-Sup_Table_4-Unnamed_3; jitc-13-3-s008.xlsx-Sup_Table_4-Unnamed_6; jitc-13-3-s008.xlsx-Sup_Table_4-Unnamed_9; and 8 more
Genes (948): DUSP4, ANXA4, ENG, HTT, DDR1, RPS4Y1, CASR, ANGPTL1, CRIP1, ATM, FGF1, GDF9, CTSG, PTGS1, PPARA, FZD1, TAP1, PLA2R1, STAT4, IER3, ITGA1, GPX1, TFEB, ITGB6, TIGIT, EPHA4, CD70, SRGN, KITLG, LGALS9, COL4A1, YBX3, EPHB2, ADGRF5, HSP90B1, G6PD, CD9, CPB1, MMP8, PTK2, TYROBP, CCR5, IL6ST, HLA-DQB1, KRT20, CCL3, COL6A1, TUBB, APOA1, AZGP1, ANGPT1, C1QA, MSMB, NCR1, FFAR2, FCER1G, RGS1, TNFSF8, CHGA, ADM2, LGALS1, DCN, CSF3, STMN1, CD86, CASP8, IL4R, CHI3L1, TWIST1, IL2RG, MET, CXCL1, OLFM4, CD83, ACKR3, LIFR, CD63, TGFB2, C5AR2, NDRG1, COL5A3, CCR10, CD38, LPAR5, IL17RB, FZD4, ADGRE5, HDAC3, NANOG, IL11RA, PTGDR2, CUZD1, ACVR2A, BMPR2, CD3G, ATR, FOXP3, IL12A, RAC2, TNFRSF19, IL36G, PDGFRA, ITGB5, MAF, THBS2, TPSAB1, BCL2, BST2, NFKBIA, TNFRSF10A, NRIP3, CNTFR, SERPINH1, NPPB, LGALS3, COL18A1, CD48, IGF1R, TNFRSF4, CTNNB1, MMP9, HLA-DRB1, S100P, REG1A, COL16A1, DNMT3A, HLA-C, FN1, SNAI2, CTLA4, TPSB2, CX3CL1, LCN2, GDF3, ADGRE2, TXK, DUSP5, TNFSF14, ATG10, CD3D, APP, ADGRF4, GC, CALM1, EZR, IGF2, GZMA, RSPO1, DST, PROK2, SOD1, CD8A, ITGB2, COL1A2, EPOR, GPR183, ADORA2A, FGF13, ADGRF3, CLEC12A, ACTG2, KRT19, PTK6, SOSTDC1, UPK3A, CD209, CD84, FYB1, RPL22, S100A10, FPR1, TNFSF4, NOD2, SELENOP, ACE, GDF6, KRT24, CXCR2, CDH1, SPP1, SMAD4, RARRES1, JAG1, GCG, RNF43, RELA, CXCL14, CYP1B1, HLA-DPB1, WNT7B, COL6A3, BMP3, RIGI, IL27RA, IL16, EPCAM, RGS2, FFAR4, BCL2L1, MS4A1, IRF3, ESAM, ICAM1, KIT, NPR1, GADD45B, PPARD, ITGB4, FGFR2, MRC2, CD163, ADIRF, VSIR, RPL34, CSF2, IRF4, COL21A1, IL18R1, HSPA1B, TEK, SNAI1, SMO, BRCA1, INS, NOTCH2, CD40LG, COL14A1, CD274, S100A9, CYSTM1, SFN, H4C3, TPM1, HLA-DQA1, MAP1LC3B, CXCR4, MKI67, CCL7, IGFBP3, ETV5, DDC, CDKN3, IL12RB2, CCL3L3, CEACAM6, AZU1, SERPINB5, FAS, SAT1, CLEC4D, FCRLA, CAMP, DNTT, BECN1, IFI27, TGFBR2, PCNA, NLRC5, IFNL2, MMP12, KRT15, EPHA3, RAMP3, LEFTY2, NPR2, AREG, HMGB2, TNFRSF11B, CD47, CD24, PTPRCAP, RGS5, CD79A, ERBB2, FZD8, VEGFC, BAX, GAS6, ITGAV, HSD17B2, CCL8, CCND1, SRC, MARCO, CALB1, TUBB4B, TM4SF1, CXCL9, FLT1, PDGFD, PNOC, LYZ, CCL23, RARB, RXRB, IFNAR1, RORA, MAML2, RSPO2, IL7, ITGAE, TNFRSF10D, CSK, CD5L, C1QB, FCGR3A, CCL5, ACTA2, BBLN, MRC1, ARG1, PDCD1LG2, CD81, AXL, IFIT1, ACE2, TLR4, CSF2RA, SUCNR1, IL10RA, IFITM1, JCHAIN, RUNX3, TNFAIP6, COL5A2, TWIST2, LAMP2, SLC40A1, MMP19, ITGAM, FLT3LG, ADGRG1, XBP1, TSC22D1, CCL13, HSD3B2, CTSW, PF4, CLOCK, FZD5, S100A4, NR3C1, IFIH1, SMARCB1, FZD6, CCL11, KRT86, CASP3, TLR3, CSF2RB, PTGDS, PLAC8, ABL1, ADGRL1, RAMP1, ADGRG3, IGF1, SPRY2, SEC23A, RAC1, TNFRSF13B, IL12RB1, IL1RAP, CCL21, CCR7, JUN, TSLP, HCK, TNFRSF10B, TLR7, SST, ITGA5, MYL9, SYK, CALM2, NRG4, GZMK, KRT18, EFNB2, NOTCH3, IL18, COL17A1, H2AZ1, TAP2, CX3CR1, ADGRL2, G6PC2, CRYAB, MXRA8, PDGFC, BIRC5, NOSIP, HDAC11, SERPINA3, CD3E, IFNB1, IL20RA, TOX, CD276, MTOR, EFNB3, SQSTM1, HBA1, PDCD1, OASL, IL2RA, WNT7A, ADIPOQ, SCG5, SERPINA1, MAPK14, CD68, WNT3, CLEC2B, KLF2, IL32, IL2RB, LMTK1, IFNL3, IL15RA, CD164, CMKLR1, PRF1, RGCC, CPA3, CFLAR, TPM2, BMP4, EFNA4, NKG7, FYN, BST1, OAS1, COL3A1, SOX9, GLUD1, CD4, ITGA3, ANGPT4, HLA-DRA, COL9A1, FOXF1, MMP10, ETS1, LY75, COL4A2, RAD51, CD36, ADGRV1, TNFRSF9, PRSS2, ICOS, CLEC2D, BTK, BMP6, CDH5, ANXA1, IL11, MMP3, PPARG, C11orf96, AR, PGR, IL33, UCP1, HCAR2, OSMR, AHI1, CALM3, CXCL16, ADGRG5, CD44, PECAM1, CCL18, HLA-DRB5, IL20, ADGRA3, CD34, EGF, RAMP2, AGR2, TNFRSF1B, B3GNT7, CLEC1A, SAA2, FASLG, ADGRB2, EOMES, SOX2, COL1A1, IL17B, KDR, CIDEA, IL17RA, MGP, SAA1, ANXA2, IL1R2, CXCL6, FGF7, IL33R, ADGRG6, COL9A3, CD19, MMP1, CHEK2, ELANE, EFNA5, CD69, TLR8, ENTPD1, ACKR4, BEST1, VCAM1, VCAN, DUSP2, ADGRA2, HSP90AB1, KRT6C, IL2, KRT17, MX1, XCL2, CCRL2, KRT6B, GATA3, PDGFA, IGFBP7, WNT5B, IGFBP5, VTN, DDIT3, CXCR6, IL1A, EGFR, IFNGR1, LMNA, TBX21, IFITM3, CD2, KRT7, TNFRSF18, RYK, HLA-B, RSPO3, COL4A5, CD53, PPBP, IAPP, TNFSF9, FGR, COL5A1, NR1H3, MMP16, APOD, DMBT1, HILPDA, IL10, TNFSF13B, QRFPR, CD8B, IFNGR2, TNFSF10, CELSR2, NOTCH1, KRT8, S100A8, TYK2, ETV4, SPRY4, WNT10B, CD14, RELT, FGF2, FES, LAIR1, TNFRSF17, MERTK, PSCA, NRG1, LAG3, BTG1, HDAC1, SLC2A1, EPHB4, CLEC7A, DUSP1, CSF1, BGN, S100A6, CLDN4, RPL37, MST1R, IL15, CXCR5, DDR2, IL17RE, ITGAX, BID, BMP2, CDH11, TGFB3, CELSR1, TAGLN, PSAP, CLEC14A, WNT2B, FKBP11, HPGDS, BAG3, HLA-DPA1, PARP1, RARRES2, LEFTY1, ST6GAL1, LYN, ITGA2, HCAR3, CD27, FZD7, ANGPT2, NR1H2, CRP, TYMS, UBE2C, TTR, COL11A1, CLCF1, CCL26, LUM, IL7R, ACVR1B, CAV1, HSP90AA1, LGALS3BP, TGFB1, NGFR, ADGRB3, CXCL3, ICAM2, ACVRL1, HDAC5, P2RY12, CSF1R, EMP3, GDNF, CCL19, HSPA1A, ATG12, PROKR1, CD59, IL3RA, FCGBP, HAVCR2, PTGES2, RXRA, CXCL10, EZH2, CD52, GZMB, EPHB3, PHLDA2, FGFR1, VHL, RARG, P2RX5, IL34, CXCL8, IL23A, LTB, GPNMB, DUSP6, MMP2, DHRS2, CLEC4A, CCL4L2, JAK2, WNT9A, CLEC10A, YES1, ADGRE1, IL6, SIGIRR, BATF3, XCL1, GDF10, HLA-A, SELPLG, ST6GALNAC3, PTGS2, CCR2, TNFSF18, PTGIS, IL10RB, TNFRSF12A, FGF9, DLL1, GPX3, MECOM, TNFRSF14, CIITA, VEGFD, CLU, DPP4, LTF, ERBB3, IL6R, KRT6A, GDF15, KRT10, CXCR1, TLR2, FGFR3, PGF, OXGR1, FASN, ITGB1, SLC2A4, PTPRC, POU5F1, B2M, COL9A2, IL1RN, IGFBP6, FFAR3, ITGA6, LDLR, KLRB1, ARHGDIB, EIF5A, ADGRD1, VPREB3, TNFRSF11A, BMPR1A, TLR5, CCR1, SLPI, OLR1, VEGFA, LTBR, ITK, NPPC, INHA, CYP19A1, RARA, IFNAR2, CXCL17, TP53, MMP7, GLUL, ATG5, ITGB8, CHEK1, ADGRL4, NFKB1, NLRC4, HCST, SCGB3A1, IL17A, FGF12, ALCAM, CCL4, MPO, IFNA1, IL13RA1, MYC, INSR, OAS3, CALD1, SMAD2, NLRP1, TNFRSF21, TSHZ2, COL6A2, TNF, WNT2, APOB, EFNB1, HIF1A, WNT11, INHBA, COL27A1, KRAS, MS4A4A, COL8A1, SMAD3, GSTP1, PTGES, CXCR3, PTHLH, ITGAL, OAS2, ARF1, INHBB, LAMP3, CD55, KLK3, ITGA9, NRXN3, IFNG, CSF3R, NRXN1, CLEC5A, CSHL1, HMGN2, AKT1, VWF, MZB1, BMX, KRT14, PTGES3, CD74, FABP5, COTL1, CST7, KRT1, ROR1, HDAC4, MIF, RPL21, IL22RA1, STAT5B, NPR3, LIF, IL1R1, TNFSF12, CLEC4E, C1QC, TNFRSF1A, FOS, GPBAR1, ABL2, GZMH, MT2A, STAT5A, BMP1, HLA-E, LY6D, KRT13, KLRK1, BMP5, VEGFB, ADGRF1, MZT2A, HSPB1, OSM, TOP2A, THBS1, FZD3, S100A2, DNMT1, FGG, EPHB6, ICOSLG, WIF1, RB1, STAT3, IL12B, IL17D, ARTN, TACSTD2, CFD, CD37, ESR1, ZFP36, IL24, MMP14, MT1X, CCL20, SOX4, CXCL12, TCL1A, GPER1, IGF2R, CD33, EPHA7, PDGFB, BMP7, CD58, TLR1, KRT80, COL15A1, NLRP2, STAT6, SOD2, ATF3, LEP, ACKR1, EPHA2, CCL28, CENPF, CD28, TIE1, RBPJ, S100B, NLRP3, SPINK1, FGF18, COL12A1, TGFBR1, PDGFRB, NR1H4, SPOCK2, CXCL5, TIMP1, ICAM3, KRT4, EFNA1, CDKN1A, CCL15, AHR, MYH11, SELL, SPARCL1, PTTG1, IL1B, JAK1, ACVR1, KRT16, CD80, SEC61G, STAT1, PIGR, IDO1, HGF, ITM2A, SREBF1, OXER1, GNLY, RPL32, VIM, MAPK13, CEACAM1, CD40, TNFSF15, KRT5, FABP4, AQP3, KRT23, CXCL2, WNT5A, ADGRG2, HBB, JUNB, GSN, CCL2, NTRK2, CD300A
